Paper: PMC6001201
Gene lists read by software from the paper's tables and supplementary files (Rummagene). Names were converted to human gene symbols, whatever the organism studied; row order is not kept.

Column: DHJ688841_supplementary_material.xls-Authorities-Follower_network_community
Caption: Supplementary material
Genes (8): C12orf57, C2, C3, C4A, C5, C6, C7, C9
